Gene lists read by software from the paper's tables and supplementary files (Rummagene). Names were converted to human gene symbols, whatever the organism studied; row order is not kept.

Genes (8): C5 C2 C4A C12orf57 C9 C3 C6 C7
Column: ao4c02476_si_001.pdf-0-Unnamed_0; ao4c02476_si_001.pdf-13-Unnamed_0; ao4c02476_si_001.pdf-64-Unnamed_0; ao4c02476_si_001.pdf-65-conformer; ao4c02476_si_001.pdf-77-Unnamed_0; and 1 more

Genes (10): C12orf57 C9 PLAC8 C4A SUPT20H C6 C7 C3 C5 C2
Column: ao4c02476_si_001.pdf-26-Unnamed_0; ao4c02476_si_001.pdf-43-Unnamed_0

Genes (7): C3 C2 C6 C7 C5 C4A C9
Column: ao4c02476_si_001.pdf-27-conformer; ao4c02476_si_001.pdf-44-conformer

Paper: PMC11191106
